Paper: PMC8539775
Gene lists read by software from the paper's tables and supplementary files (Rummagene). Names were converted to human gene symbols, whatever the organism studied; row order is not kept.

Column: 12885_2021_8818_MOESM2_ESM.xlsx-Table_S5-Supplementary_Table_S5_The_coefficients_of_the_genes_in_the_optimal_risk_model
Caption: the three datasets, including 461 upregulated and 583 downregulated genes (Fig. 2A; Supplementary Table **S1**)  Additional file 2
Genes (9): ACKR3, ADCY7, C3AR1, CASR, CXCR4, IGFBP3, LILRB2, SIRPA, TIMP1

Column: 12885_2021_8818_MOESM2_ESM.xlsx-Table_S10-Unnamed_1
Caption: the three datasets, including 461 upregulated and 583 downregulated genes (Fig. 2A; Supplementary Table **S1**)  Additional file 2
Genes (103): AGO2, ALG10, ALX1, ANKEF1, ARHGAP33, ARL14, ATAD5, BLTP3A, BRD8, BRME1, C2orf69, C3, C9orf40, CCDC122, CCNB2, CD1D, CEBPG, CENPA, CEP97, CIT, CLEC4E, CNTROB, CXCL2, CYBC1, CYP20A1, DROSHA, EDIL3, ELP1, ESPL1, FANCC, FBXO43, FGGY, FLNB, FMO4, FMR1, FOXM1, GNB3, GTPBP2, GTPBP6, GTSE1, HASPIN, HOXA1, HS3ST1, ICE1, IQGAP3, ITM2B, KIF22, KNL1, LCN2, MAPK14, MAZ, MDC1, MR1, NADK2, NDE1, NEMP1, NSMAF, NUDT18, NUP155, OTUD6B, OTULIN, PCK2, PCTP, PDZK1IP1, PHF2, PI3, PIF1, PLD6, POF1B, POLD1, PON2, PPP2R3B, PTPDC1, QNG1, RACGAP1, RECQL4, RHBDF2, RPS6KA5, SAPCD2, SCML2, SENP1, SLC25A6, SLPI, TCF19, TENT4A, TIPE1, TJAP1, TNFSF14, TNPO2, TOP2A, TRADD, TROAP, UGT2B7, USP37, VMP1, WARS1, WDR62, ZNF142, ZNF287, ZNF367, ZNF484, ZNF714, ZNF738

Column: 12885_2021_8818_MOESM2_ESM.xlsx-Table_S10-Unnamed_6
Caption: the three datasets, including 461 upregulated and 583 downregulated genes (Fig. 2A; Supplementary Table **S1**)  Additional file 2
Genes (138): ACSM5, ACTR3, AFTPH, AGBL2, AKAP10, ANKRD49, APCDD1L, ATF3, B4GALNT4, BCLAF3, C12orf76, CAMSAP3, CCDC134, CDYL, CFAP68, CHM, CHST9, CIDEB, CLDN9, CLHC1, CLRN3, COQ7, CPNE8, CTC1, CYB5D1, DDX47, DERA, DNAJC24, DNAJC6, DOC2A, DPH1, DTL, ECHDC2, EIF2B1, ERCC6L2, ERV3-1, ESRP2, ETAA1, FN1, GASK1B, GATC, GMPS, GPN1, GRTP1, HBS1L, HES6, HEXD, HHLA2, HNF4G, HOXC4, HOXC5, HOXC6, HOXC9, HSF2, IGF2R, INCA1, ITGB1, JARID2, KCNAB3, KIAA0753, KRTCAP3, LACTB2, LAMB1, LAMC1, LGALS2, LLGL2, LMNB1, LRP12, LRP8, MACC1, MBNL2, MCM10, MED11, MIEF2, MRC2, MRPL32, MRPL57, MRPS17, N4BP2L1, NABP1, NDUFAF7, NIPSNAP3A, NME3, NPFF, NRM, NRP2, OLFML2B, P3H1, PDIA6, PLPP4, PNPLA3, QPCTL, QTRT1, RAB17, RANBP9, RASSF6, RDH5, RIC8B, RNF168, RNF224, RPL26, RWDD3, SEC24D, SH2D3A, SLC20A1, SLC23A3, SLC35D2, SLC39A7, SPARC, SPEF2, SQLE, SSR1, STXBP2, SUPT7L, TDRD3, TMEM102, TMEM184A, TMEM198, TMEM80, TNFSF13, TNK1, TRAM1, TRIM10, TRIM15, TUBB, TXNDC5, UBXN4, UGT2A3, USH1C, USP43, VXN, WNT5A, YJEFN3, ZFP3, ZNF117, ZNF33B, ZNF513, ZNF594

Column: 12885_2021_8818_MOESM2_ESM.xlsx-Table_S10-Unnamed_11
Caption: the three datasets, including 461 upregulated and 583 downregulated genes (Fig. 2A; Supplementary Table **S1**)  Additional file 2
Genes (447): AAK1, ACBD4, ACO2, ACTMAP, ADCY6, ADTRP, AFF1, AGAP5, AGBL5, AHNAK2, AKAP17A, AKT2, ALOX5AP, AMER1, ANKHD1, ANKRD36, ANKRD6, AP5B1, APLF, ARAP1, ARHGAP22, ARHGAP27, ARHGAP33, ASB16, ASH1L, ATF7IP, ATN1, ATP6V0A1, ATXN2L, ATXN7L3B, AXIN1, B4GALT5, BAZ2A, BBS1, BCL2L13, BCL3, BCL9L, BICRA, BRD1, BRD4, BRWD3, C15orf62, C3AR1, C8orf82, CABIN1, CAMK4, CASP3, CBFA2T2, CCBE1, CCDC24, CCDC57, CCDC97, CD83, CDPF1, CDR2, CELF1, CELSR2, CEP89, CHD1L, CHD2, CHERP, CIC, CKAP4, CLASRP, CNIH3, CNNM3, CNNM4, CNRIP1, COL8A1, COQ8B, CRAMP1, CREBZF, CRTC1, CSTPP1, CTSW, CUL9, CYB561D1, CYTH2, DDX17, DENND4B, DHX34, DIDO1, DLG5, DMAP1, DMPK, DMWD, DNHD1, DNM2, DVL3, DYNC2I1, DZANK1, ECH1, EHMT2, ELL, ENGASE, EP300, EPB41L1, EXOC3, EZH1, FAM227A, FAN1, FBRS, FBXO44, FBXO46, FHIP1B, FIZ1, FKBP14, FLOT1, FNBP4, FOS, FOXD2, FOXK1, FPR1, FRMD6, GARRE1, GATD1, GET4, GIGYF1, GLI4, GLIPR1, GLIS2, GOSR1, GPATCH8, GPRC5B, GPX3, GRAMD4, GRK2, GRTP1, HCN3, HECTD4, HELZ, HERC2, HEXIM2, HHAT, HIC2, HSBP1, HYCC1, ICE2, ID1, IER5L, IFT122, IFT140, IFT172, IGHMBP2, IL18BP, IMPA2, INPPL1, INTS3, IQCK, IRF2BP1, IRX3, ITPR3, JAZF1, KANSL1, KANSL3, KAT2A, KAT6B, KATNIP, KCNIP2, KCTD13, KDM2A, KIAA1671, KIAA1958, KIF12, KIF27, KIF3B, KIFC2, KLF4, KLHDC2, KLHL11, KMT2C, KMT2D, KMT2E, KMT5C, KNOP1, L3MBTL1, LAMA5, LENG8, LHFPL6, LIME1, LLGL2, LPIN3, LRR1, LRRC14, LRTOMT, LUM, MAN2C1, MAP3K10, MAP3K11, MAPKBP1, MARF1, MARK2, MAVS, MBD5, MBD6, MECP2, MED25, MED29, MEOX2, MFSD1, MGAT4A, MIEF1, MIF4GD, MINK1, MNT, MORC2, MORN1, MOV10, MRI1, MRNIP, MSH5, MSL1, MSL2, MTCL2, MTHFR, MXRA7, MYPOP, MZF1, NCOA6, NDST2, NEK8, NHSL3, NLRP3, NPAS2, NPIPB3, NR1D1, NUMBL, OGFOD2, OGT, OPA3, OPN1SW, OSBPL7, OVGP1, PABPC1L, PAK4, PARD6B, PARP6, PARS2, PATJ, PBX2, PCF11, PCNX3, PDE9A, PGBD4, PGGHG, PHC3, PHF12, PHF8, PICK1, PIDD1, PILRB, PIP4K2B, PKD1, PLA2G4B, PLA2G6, PLEK, PLEK2, PLXNA1, POGZ, PPP1R16A, PPP1R26, PPP1R37, PPP1R3F, PPP2R3C, PRKX, PRORP, PROSER3, PRR12, PRR14, PRRC2B, PRRT2, PSMD1, PURB, R3HDM2, RAB26, RABL2A, RAP1GDS1, RBM15, RBM33, RBM43, RBP5, RECQL5, REPIN1, REXO2, RFX1, RNF207, RNF213, RNF44, RPAP1, RREB1, RSU1, RTF1, RUFY3, RUNDC1, RUSF1, RXRA, S100A1, SAMD4B, SBF1, SERHL2, SETD1A, SETD1B, SETD4, SETD6, SH2B1, SH3BP2, SIN3B, SIRT3, SIX5, SKIC2, SLC12A7, SLC22A23, SLC2A4RG, SLC9A8, SMARCC2, SMCR8, SMG1, SMIM14, SOCS7, SOX12, SP1, SPEN, SPHK2, SPIN3, SRCAP, SRGAP1, SRPX, SSH3, SSR2, SSR3, STK35, STK36, STRN4, STX16, SUGP2, SUPT7L, SYNE2, SZT2, TAB1, TAF1C, TAF4, TAOK2, TBC1D1, TBC1D22A, TBC1D24, TBC1D8, TCF20, TEF, TJAP1, TKFC, TMEM117, TMEM138, TMEM184A, TMEM47, TMEM94, TNRC18, TNRC6B, TOB2, TP53BP1, TPCN2, TRABD, TRAPPC6A, TRIM39, TRIM41, TRIM52, TRIM56, TRIM66, TRIOBP, TRMT44, TSC2, TSC22D4, TSPAN5, TSSK6, TTC28, TUBGCP6, TUT4, UBN1, UBN2, ULK1, UNC119B, UVSSA, VEGFC, VPS39, VRK3, WBP1, WDFY3, WDR24, WDR27, WDR55, WDR90, WIPF2, WWC3, XPNPEP3, YJEFN3, YJU2B, ZBTB12, ZBTB45, ZBTB5, ZBTB7A, ZC2HC1A, ZC3H7B, ZFP14, ZFP41, ZMYM3, ZNF181, ZNF224, ZNF251, ZNF276, ZNF316, ZNF337, ZNF34, ZNF341, ZNF383, ZNF384, ZNF397, ZNF417, ZNF446, ZNF461, ZNF462, ZNF500, ZNF507, ZNF512B, ZNF514, ZNF548, ZNF580, ZNF587, ZNF592, ZNF607, ZNF609, ZNF623, ZNF646, ZNF70, ZNF749, ZNF75D, ZNF764, ZNF768, ZNF805, ZNF808, ZNF862, ZNF865, ZNF875, ZNRF3, ZSCAN29, ZSWIM1, ZSWIM9, ZXDB, ZXDC
